Gene lists read by software from the paper's tables and supplementary files (Rummagene). Names were converted to human gene symbols, whatever the organism studied; row order is not kept.

Genes (10): UBC, HPRT1, TJP1, HMOX1, MUC5B, SOD2, MUC5AC, IL6, CCL2, CCL5
Column: 12951_2025_Article_3419.nxml-Table_2-Target

Paper: PMC12117733
